Paper: PMC12758218
Source: Rummagene, which extracts columns of genes from supplementary tables. Genes are given as human symbols even where the study used another organism, and not in the table's order.

Column: KAUP_A_2551676_SM3108.xlsx-Fig_5D-Unnamed_1
Genes (32): LAMP1, VPS4B, HACD1, VPS37D, SERINC5, CHMP4C, HACD2, PER3, EPG5, RNF13, EFR3A, KDSR, SGPL1, EFR3B, VPS37C, VPS4A, TBC1D9, SERINC3, TMEM259, SERINC1, CYB5R1, PSAP, SERINC2, SERINC4, CYB5R2, CYB5R3, SPHK2, RNF167, PBRM1, USP24, CHMP4A, TBC1D9B
